Gene lists read by software from the paper's tables and supplementary files (Rummagene). Names were converted to human gene symbols, whatever the organism studied; row order is not kept.

Genes (6): AR DNMT1 CDH2 BDNF CFL2 VIM
Column: fbinf-05-1735106.nxml-TABLE_1-Closeness

Genes (6): BDNF DNMT1 LYN CDH2 ITSN1 RUNX2
Column: fbinf-05-1735106.nxml-TABLE_1-Betweenness

Genes (7): CDH2 TIMM8A SNX1 BDNF LEPR DNMT1 RPP40
Column: fbinf-05-1735106.nxml-TABLE_1-Stress

Paper: PMC12757378
